Paper: PMC10351236
Gene lists read by software from the paper's tables and supplementary files (Rummagene). Names were converted to human gene symbols, whatever the organism studied; row order is not kept.

Column: bmjmed-2021-000070supp001.pdf-36-Unnamed_0
Genes (7): F5 ATP5PF F3 F9 F8 F7 F2
